Source: Rummagene, which extracts columns of genes from supplementary tables. Genes are given as human symbols even where the study used another organism, and not in the table's order.

Genes (8): FOXC2 HAS2 HGF HMGA2 MET PLEKHG5 SFRP2 TBP
Column: v1.xml-Table_3-Gene

Paper: PMC13533827
